Paper: PMC3715072
Source: Rummagene, which extracts columns of genes from supplementary tables. Genes are given as human symbols even where the study used another organism, and not in the table's order.

Column: v1.xml-TABLE_1-Gene_symbol
Genes (5): HRAS, CDKN2A, NOTCH1, PIK3CA, TP53
